Paper: PMC11578916
Gene lists read by software from the paper's tables and supplementary files (Rummagene). Names were converted to human gene symbols, whatever the organism studied; row order is not kept.

Column: S0033291724002344sup002.xlsx-Supplementary_Table_5-Supplementary_Table_5
Genes (6): ACTB GAPDH KCNS3 PPIA SST VIP
